Paper: PMC13564230
Gene lists read by software from the paper's tables and supplementary files (Rummagene). Names were converted to human gene symbols, whatever the organism studied; row order is not kept.

Column: v1.xml-Table_1-Gene
Genes (16): AGRN, COL12A1, COL13A1, COL1A1, COL1A2, COL25A1, COL3A1, COL5A1, COL5A2, COL6A1, COL6A2, COL6A3, COLQ, DAG1, HSPG2, LAMA2
